Paper: PMC5560032
Gene lists read by software from the paper's tables and supplementary files (Rummagene). Names were converted to human gene symbols, whatever the organism studied; row order is not kept.

Column: v1.xml-Table_1-Motor_Level
Genes (6): C4A C2 C6 C5 C7 C3
